Paper: PMC12273251
Gene lists read by software from the paper's tables and supplementary files (Rummagene). Names were converted to human gene symbols, whatever the organism studied; row order is not kept.

Column: main.nxml-Table_1-Name
Genes (8): GPX4, NCOA4, MFGE8, ACSL4, MAP1LC3B, SLC7A11, FTH1, ATG7
